Paper: PMC12711380 (part 7 of 7)
Source: Rummagene, which extracts columns of genes from supplementary tables. Genes are given as human symbols even where the study used another organism, and not in the table's order.

Column: CTM2-15-e70541-s008.xlsx-EEC2_AMA_vs_CTR_diff_Down_Gene-GeneName
Genes (1647): AADAC AAMDC AAMP ABCA6 ABCB8 ABCC3 ABCC9 ABHD11 ABHD14A ABHD14B ABHD16A ABHD4 ABLIM3 ABO ACBD6 ACE ACOT4 ACOX1 ACP2 ACSL5 ACSS3 ACTA2 ACTN1 ACTR1A ACY1 ACYP1 ADAM12 ADAM33 ADGRA3 ADGRG2 ADI1 ADIPOR1 ADM ADPRHL1 ADPRS ADRA2A ADRM1 AFG3L2 AGA AGPAT1 AGPAT2 AGPAT5 AGPS AGTRAP AHDC1 AIF1L AIFM2 AIG1 AIMP1 AK2 AK4 AK9 AKAP8 AKR1A1 ALCAM ALG2 ALG5 ALYREF AMDHD2 AMZ2 ANAPC13 ANAPC15 ANAPC7 ANG ANGPTL1 ANK3 ANKDD1B ANKRD16 ANKRD35 ANKRD39 ANTKMT AP1M2 AP1S1 AP4M1 APH1A APIP APOA1 APOC1 APOOL AQP3 ARC ARF3 ARF5 ARF6 ARFIP2 ARHGAP23 ARHGEF12 ARHGEF18 ARID3A ARIH2 ARL2BP ARL4A ARL5B ARL6IP1 ARL8A ARMC10 ARPC1A ARPIN ARSD ARSG ARSL ASL ASPN ATAD1 ATAD3C ATG101 ATG9A ATG9B ATP11A ATP13A1 ATP13A4 ATP1B1 ATP2B1 ATP2B3 ATP2C2 ATP5IF1 ATP6AP1 ATP6V0B ATP8A1 ATP9A ATPSCKMT ATXN7L3 AUP1 AVPI1 AVPR1A B3GALT6 B3GAT3 B3GNT5 B4GALNT3 B4GALT2 B4GALT3 B4GALT7 B9D1 BABAM1 BACE2 BAG1 BAG6 BAIAP2L2 BANF1 BAX BBLN BCAP29 BCAP31 BCAR1 BCAS2 BCAT2 BCL7B BCL7C BFAR BIRC2 BLVRB BMAL2 BNIP3 BOLA1 BOLA2 BOLA3 BPHL BRD1 BRD3OS BSCL2 BST1 BTBD1 BTF3L4 BUD23 C11orf52 C11orf86 C15orf61 C17orf100 C17orf58 C19orf33 C1QL1 C1QTNF6 C1QTNF7 C1orf174 C1orf198 C22orf39 C2CD4B C2orf76 C3 C3orf52 C5orf24 C8orf82 C9orf152 C9orf72 CA12 CADM4 CAP2 CARS1 CASKIN2 CASP6 CAT CAVIN3 CBR1 CBR3 CBY1 CCDC107 CCDC112 CCDC124 CCDC167 CCDC51 CCDC9 CCDC92 CCDC93 CCL8 CCNB1IP1 CCNG1 CCZ1 CCZ1B CD320 CD63 CD68 CD82 CD9 CDA CDADC1 CDC25B CDC37 CDC42EP3 CDH1 CDIP1 CDIPT CDK16 CDK2AP2 CDKN2C CDO1 CDYL2 CEACAM1 CENPV CENPX CEP15 CERCAM CERK CERS2 CFAP20 CFH CFL2 CGRRF1 CHAMP1 CHCHD1 CHCHD4 CHCHD5 CHEK2 CHI3L1 CHIC1 CHID1 CHMP1B CHPF CHPT1 CHRD CHST1 CHTOP CINP CISD1 CKB CKLF CLCC1 CLCF1 CLCN6 CLDN10 CLDN23 CLDN3 CLDN4 CLDN7 CLDND1 CLEC2D CLEC4E CLN3 CLN8 CLPP CLYBL CMAS CMC2 CMTM4 CNIH4 CNKSR1 CNN1 CNNM3 CNOT7 CNPY2 COA3 COA6 COASY COG3 COMMD9 COMP COMTD1 COPRS COQ6 COX10 COX14 COX17 COX19 COX6B1 COX7A1 CPB1 CPNE3 CPSF3 CREB5 CRELD2 CRTC1 CRY2 CRYGN CRYL1 CRYZ CSF3R CSGALNACT1 CSNK1E CSNK2B CSRNP1 CSRP1 CTBS CTDSPL CTNNBIP1 CTNS CTSF CTSH CTSK CTSZ CTU1 CTXN1 CUEDC2 CUTC CXorf38 CYB561A3 CYB561D2 CYB5A CYB5D1 CYB5R1 CYBRD1 CYC1 CYP24A1 CYP3A5 CYP4V2 CYS1 CYTH2 DAG1 DAPK3 DAZAP2 DBN1 DBNDD2 DCPH1 DCPS DCTPP1 DCUN1D5 DCXR DDA1 DDB1 DDIT3 DDR1 DDRGK1 DDX39A DDX39B DDX56 DEPP1 DERL1 DERL2 DGAT1 DGKD DHCR24 DHRS4L2 DHRS7 DIXDC1 DMAP1 DMKN DMPK DMRTA1 DMTN DNAAF2 DNAAF5 DNAJB12 DNAJB13 DNAJC14 DNAJC16 DNAJC19 DNASE1L1 DNPH1 DOCK9 DOK5 DOT1L DPM2 DPM3 DPY30 DSG2 DUSP1 DUSP12 DUSP14 DUSP23 DUSP3 DUSP5 DUSP8 DXO DYRK3 EBAG9 EBPL ECH1 ECI1 ECM1 ECPAS EDN1 EEF1E1 EFEMP1 EFHD1 EFTUD2 EHBP1L1 EI24 EIF2B4 EIF4E2 EIF4E3 EIF4EBP1 EIF4EBP2 EIF4ENIF1 ELF3 ELMOD2 ELOVL1 ELP5 EMC4 EMC7 EML2 EMP1 EMP2 ENTPD3 ENTPD5 EPCAM EPDR1 EPHA2 EPHX1 EPYC ERAP1 ERBB2 ERBB3 ERG28 ERGIC2 ERGIC3 ERI3 ERLIN2 ERLN ERO1A ERRFI1 ESAM ESRP1 ESRRA ETHE1 ETS2 EVC EXOC2 EXOC3 EXOC7 EXOC8 EXOSC1 EXOSC4 EXPH5 EXT2 EXTL2 EYA2 F10 F11R F12 F8A1 FAABTP FAAP20 FABP5 FADS3 FAHD2A FAM149A FAM177B FAM20A FAM228B FAM229B FAM50A FANK1 FARSB FASTK FASTKD4 FBL FBXL12 FBXL15 FBXL6 FBXO31 FBXW4 FBXW8 FEM1B FGFR1 FGL1 FHL2 FICD FKBP1B FKBP2 FKBP8 FKBP9 FLAD1 FLNB FMC1 FOXA2 FRMD4B FSTL3 FTH1 FUNDC1 FURIN FUT2 FXN FXYD1 FXYD3 FXYD5 G0S2 GAA GABRP GADD45G GAL GALT GANAB GART GAS6 GATC GBA1 GBP2 GCDH GDAP2 GDF15 GDI1 GEM GEN1 GET1 GGCT GLB1L2 GLI3 GLI4 GLO1 GLRX3 GMFB GNL2 GNPDA1 GNS GOLGA3 GON7 GOPC GOSR2 GPAT4 GPC1 GPC4 GPD1L GPR108 GPR137 GPR155 GPR160 GPRC5A GPRC5C GPS2 GRB10 GRB7 GREM2 GRPEL1 GSTK1 GSTO2 GSTZ1 GTF2H2 GTF2H5 GTPBP6 GULP1 GUSB GXYLT2 H1-2 H2AZ2 H4C11 H6PD HACD2 HACD3 HACL2 HAL HAP1 HAX1 HDAC2 HDAC3 HDDC3 HEATR5B HEBP1 HELZ2 HEMK2 HES1 HES4 HEXB HGS HIC1 HIKESHI HLA-DMA HLCS HMGB3 HMGCL HMOX2 HNF1B HNMT HOXB2 HOXB3 HOXB5 HOXB6 HOXD10 HOXD11 HPRT1 HRH1 HS1BP3 HSBP1L1 HSD17B11 HSD3B7 HSDL2 HSF1 HSPA1B HSPB2 HTATIP2 HTRA1 HTRA2 IAH1 ID1 ID3 IDH1 IDH3B IDO1 IDS IDUA IER3 IFI27L1 IFI6 IFT22 IFT25 IFT27 IFT54 IFTAP IGFBP1 IGFBP3 IGSF10 IK IKZF4 IL33R ILDR1 ILF2 ILK ILKAP IMP3 IMPA2 INAFM1 ING4 INHA INPP5E INTS11 INTS3 INTS4 INTS6L IP6K3 IRAK1 IRF2BP2 IRF7 IRF9 IRX5 ISCA1 ISG15 ISG20 ITGA3 ITGB4 ITM2B ITPKC ITPRID2 IVD JMJD4 JPT2 JUND KANSL1L KAT5 KAT8 KATNAL1 KATNB1 KCNJ8 KCNQ1 KCTD20 KCTD3 KDELR3 KDSR KGD4 KHDRBS3 KHNYN KIAA1191 KIAA2013 KIF1C KIF22 KIF3B KIF6 KIF9 KIFBP KIFC3 KLF4 KLHDC2 KLHDC3 KLHDC9 KLHL21 KLHL27 KRABD5 KRT23 KRT7 KRT8 KRTCAP2 KRTCAP3 LACTB2 LAGE3 LAMA5 LAMB2 LAMB3 LAMC2 LCMT1 LCN12 LDOC1 LEFTY2 LEPR LEPROTL1 LGALS8 LGR4 LIAS LIF LIPH LLGL2 LMBRD1 LMCD1 LMF1 LMF2 LMO2 LMO7 LNX1 LOC102724197 LRATD2 LRFN4 LRP10 LRP11 LRP5 LRRC41 LRRC42 LRRC47 LRRC75B LRRK2 LSM1 LSM10 LSM2 LSM4 LSR LTBP1 LTBP2 LTBR LXN LYAR LYPD2 LYPLA2 LYSET MACC1 MACROH2A1 MAEA MAF1 MAGEF1 MAGIX MAGOHB MAL2 MALSU1 MAN1B1 MAN2B1 MAN2B2 MAN2C1 MANBAL MANSC1 MAP1LC3A MAP1S MAP7D1 MAPK12 MAPK13 MAPK1IP1L MAPK3 MAPK7 MAPKAPK5 MARCKSL1 MBD6 MBIP MBOAT1 MCCC1 MCEE MCRIP2 MCRS1 MCUB MCUR1 MDC1 MDFIC MDH1 MDH2 MDK MDP1 MEA1 MEAF6 MED11 MED30 MED31 MEGF8 METRNL METTL23 METTL25B METTL27 MFAP3 MFAP5 MFF MGAT4B MGMT MGRN1 MGST1 MGST2 MGST3 MICAL1 MICOS13 MID1IP1 MIDN MIMS2 MINDY2 MINPP1 MIS12 MISP3 MLF2 MLLT11 MMAB MME MMP24OS MOCOS MORN2 MOSPD1 MPDU1 MPHOSPH8 MPLKIP MPST MPV17 MPZL2 MRI1 MRPL1 MRPL10 MRPL13 MRPL14 MRPL16 MRPL27 MRPL28 MRPL32 MRPL37 MRPL4 MRPL40 MRPL43 MRPL44 MRPL45 MRPL46 MRPL49 MRPL50 MRPL54 MRPL55 MRPS14 MRPS15 MRPS17 MRPS18A MRPS22 MRPS26 MRPS27 MRPS28 MRPS31 MRPS33 MRPS35 MRPS5 MRPS7 MRTO4 MSH5 MSMO1 MSRB1 MT-CO2 MT1M MTA3 MTCH2 MTCL2 MTG2 MTHFD2L MTHFS MTLN MTMR10 MTMR12 MTMR4 MTURN MTX2 MUC1 MUC12 MUC15 MUC16 MUC20 MVB12A MVP MYADM MYC MYH10 MYLK MZT2A NABP2 NADK2 NAGA NAPA NAPRT NAXE NCEH1 NCK2 NCKIPSD NDUFA7 NDUFA9 NDUFAF1 NDUFAF3 NDUFB1 NDUFB3 NDUFB4 NDUFC1 NDUFS2 NDUFS4 NDUFS7 NDUFV1 NEIL2 NFATC4 NFIL3 NGDN NHERF2 NHP2 NIBAN2 NID2 NIFK NINJ1 NIPAL3 NIPSNAP3A NIT1 NIT2 NKAPD1 NKD1 NKD2 NLN NMB NME4 NME5 NMRAL1 NOC4L NOD1 NOL7 NOLC1 NOMO1 NPDC1 NPR1 NPTN NPW NQO2 NR1D1 NR2F1 NR4A1 NRBF2 NRBP1 NRSN2 NSMCE3 NT5C NT5C3A NT5C3B NTHL1 NUDCD2 NUDT16 NUDT2 NUDT22 NUDT3 NUDT7 NUP42 NUP54 NXT1 NXT2 OAF OARD1 OBSL1 OCLN OGDH OGFR ORAI1 ORAI3 ORC4 ORMDL2 OSCP1 OSER1 OSGIN2 OTUD5 OXA1L OXLD1 P4HTM PACSIN2 PAK1IP1 PALB2 PAPLN PARD6B PATZ1 PAX8 PBDC1 PCBD1 PCDH17 PCED1A PCGF6 PCIF1 PCNA PCSK1N PCTP PDCD2 PDCL3 PDK4 PDLIM4 PDLIM7 PDRG1 PDXK PDZD11 PEDS1 PER2 PET100 PEX10 PEX39 PEX7 PFDN1 PFDN4 PFKL PGAP6 PHAF1 PHB1 PHB2 PHC1 PHC2 PHF1 PHKG2 PHYH PHYHIPL PIERCE2 PIGBOS1 PIGG PIGK PIGP PIGT PIGU PILRB PIM3 PIN1 PINK1 PITPNA PITRM1 PKD1 PKP3 PLA2G12A PLA2G2A PLA2G7 PLAA PLAAT4 PLCB3 PLCD3 PLLP PLP2 PLPP2 PLPP3 PLS1 PLTP PLXNA3 PLXNB1 PLXNB2 PMAIP1 PMM1 PNP PNPLA4 PNPLA6 POC5 PODNL1 POFUT4 POGK POLE4 POLR1H POLR2C POLR2F POLR2H POLR2I POLR2J POLR3GL POLR3H POMZP3 POP4 POP5 POP7 PPFIA2 PPIE PPIH PPP1CA PPP1R11 PPP1R13L PPP1R15B PPP1R16A PPP1R35 PPP1R7 PPP2R1A PPP2R5A PPP6C PPRC1 PPTC7 PQBP1 PRADC1 PRAF2 PRKAB2 PRKAG1 PRKAG2 PRMT1 PRMT2IP PRMT5 PROM1 PRPF31 PRR14 PRR15 PRR5 PRRC2A PRRX2 PRSS16 PRSS22 PRUNE2 PRXL2A PSENEN PSMB2 PSMB4 PSMC2 PSMC3 PSMC4 PSMD4 PSMF1 PSMG4 PTCD3 PTCH1 PTDSS2 PTGES2 PTGFRN PTPMT1 PTPN14 PTPRE PTRH1 PTRH2 PTS PUF60 PWWP3B PYCR2 PYROXD1 PYURF QSOX1 R3HCC1 RAB11B RAB1B RAB28 RAB40B RABGGTB RABIF RABL3 RAD51D RAI2 RALBP1 RAMAC RAMP2 RARRES2 RASD1 RASGRP2 RASL12 RBBP8 RBCK1 RBIS RBM10 RBM42 RBP4 RCAN3 RCE1 RCHY1 RCN3 REEP4 REEP5 REM1 REPIN1 REXO1 RFNG RGL2 RGS6 RHOG RHOU RHPN2 RIC8A RIPOR1 RNASE4 RNASEH2B RNASEL RNASET2 RNF103 RNF113A RNF14 RNF144B RNF149 RNF166 RNF167 RNF187 RNF39 RNF5 RNPEP RNPEPL1 RORC RPAIN RPF2 RPL26L1 RPL39L RPN1 RPP21 RPP30 RTCA RTL8A RTL8C RUSF1 RWDD2A RXYLT1 S100A1 S100A10 S100A9 SAAL1 SAC3D1 SAMD11 SAMD9L SAMM50 SAR1B SATB1 SBSPON SCAMP1 SCAMP2 SCAMP4 SCAP SCCPDH SCN11A SCNN1A SCO2 SCOC SCYL1 SDC1 SDC3 SDC4 SDCBP2 SDF2 SDHAF3 SDHB SDR39U1 SEC11C SEC14L6 SEC23B SELENBP1 SELENOH SELENOS SELENOT SEMA3A SEMA3B SEMA3C SEMA6D SEPTIN1 SERINC2 SERINC5 SERPINA3 SERPINB2 SERPINE2 SERPING1 SERTAD1 SERTAD3 SETBP1 SETD9 SF3A2 SFN SFSWAP SFTA2 SGCB SGPP2 SGSH SGTA SH2D4A SH3GLB2 SH3YL1 SHARPIN SHB SHFL SHISA5 SIGIRR SIGMAR1 SIRT5 SIRT7 SLC10A3 SLC11A2 SLC15A4 SLC16A7 SLC1A1 SLC1A2 SLC22A5 SLC25A17 SLC25A22 SLC25A29 SLC25A4 SLC25A5 SLC25A51 SLC25A53 SLC27A1 SLC27A3 SLC29A1 SLC2A8 SLC30A2 SLC34A2 SLC35A2 SLC35A5 SLC35B1 SLC35B2 SLC35B3 SLC35C1 SLC35D1 SLC35H1 SLC37A1 SLC38A10 SLC39A1 SLC39A11 SLC39A13 SLC39A14 SLC39A3 SLC39A4 SLC41A3 SLC43A3 SLC44A2 SLC44A4 SLC46A3 SLC49A3 SLC4A1AP SLC50A1 SLC52A2 SLC5A6 SLC61A1 SLC66A2 SLC66A3 SLC6A6 SLC6A8 SLC75A1 SLC7A1 SLC7A7 SLC9B2 SLC9D1 SLCO4A1 SMAD3 SMAD7 SMC2 SMIM19 SMIM20 SMIM22 SMIM3 SMOC1 SMPDL3A SMTN SMUG1 SNAPC1 SNAPC2 SNAPC3 SNAPC5 SNAPIN SNCAIP SNRNP40 SNRPA SNRPF SNTA1 SNX33 SORBS1 SORBS3 SOWAHC SP1 SPAG1 SPAG7 SPATA13 SPHK1 SPINT1 SPINT2 SPOCK2 SPON1 SPRYD7 SPSB1 SPTLC1 SPTLC3 SQOR SRA1 SRBD1 SRD5A3 SRP19 SRPX SRRD SSNA1 ST3GAL5 ST6GAL2 ST6GALNAC3 ST6GALNAC4 STARD3NL STARD7 STEAP1 STMP1 STT3A STX3 STXBP1 SUMF1 SURF2 SYNE4 SYNGR1 SYNGR2 SYPL1 SYS1 TACC2 TACSTD2 TAF6 TAF9 TAGLN TAGLN2 TANGO2 TAPBPL TATDN1 TBC1D16 TBL2 TBPL1 TCIM TCTN3 TECR TEFM TEN1 TESK1 TEX10 TEX2 TEX264 TFPI2 TGDS TGFB1I1 TGFB2 TGFBRAP1 TGIF1 THOC5 THRA THYN1 TIGD5 TIMM10 TIMM10B TIMM17B TIMM8A TJAP1 TLCD1 TLCD5 TLE2 TM4SF1 TM9SF1 TM9SF2 TMC4 TMCO4 TMED1 TMEM106C TMEM11 TMEM115 TMEM125 TMEM126A TMEM127 TMEM128 TMEM134 TMEM139 TMEM147 TMEM14A TMEM150A TMEM158 TMEM161A TMEM175 TMEM179B TMEM18 TMEM205 TMEM214 TMEM218 TMEM222 TMEM223 TMEM234 TMEM238 TMEM242 TMEM245 TMEM50B TMEM54 TMEM63A TMEM68 TMEM92 TMEM97 TMEM98 TMOD1 TMPRSS13 TMPRSS2 TMPRSS4 TMUB1 TMX1 TNFRSF10A TNFRSF21 TNFSF12 TOB1 TOLLIP TOM1 TOMM5 TOR2A TP53I13 TP53RK TPBG TPD52 TPGS1 TPGS2 TPP1 TPRA1 TPST2 TRABD TRADD TRAF3 TRAF4 TRAPPC1 TRAPPC2L TRAPPC3 TRAPPC4 TRAPPC6A TRIB1 TRIM28 TRIM29 TRIP6 TRMT2A TRPM3 TRPM4 TRUB1 TSC22D3 TSEN15 TSEN2 TSEN34 TSPAN1 TSPAN14 TSPAN15 TSPAN4 TSR3 TST TTC4 TTC9 TTF2 TTI1 TTI2 TUBA4A TUBB2A TUBB3 TUBB6 TUBG1 TUG1 TUSC2 TXNDC11 TXNDC12 TXNRD2 TYMP UBA1 UBALD1 UBALD2 UBC UBE2I UBE2L6 UBE2S UBE4A UBIAD1 UBL7 UCKL1 UCP2 UFD1 UHMK1 UNC50 UNC5B UNC93B1 UNG UPP1 UQCC2 UQCC3 UQCRC1 UQCRFS1 USP43 USP6NL UTP3 VAMP2 VARS1 VAV2 VCF1 VEGFA VEGFB VEZT VGLL4 VNN1 VPS11 VPS16 VPS25 VPS26B VPS29 VPS33B VPS35 VPS37A VPS72 VSIG2 VWA1 WASHC2A WBP1 WDR45 WDR5 WDR6 WDR86 WEE1 WFS1 WIPI2 WRAP73 WWC1 WWC2 WWC3 YAE1 YBEY YIF1A YIF1B YIPF2 YIPF3 YIPF6 YPEL3 ZC2HC1A ZC3H12A ZDHHC12 ZDHHC16 ZDHHC24 ZDHHC4 ZDHHC5 ZDHHC8 ZDHHC9 ZFAND1 ZFAND4 ZFP62 ZFPL1 ZFTRAF1 ZFYVE21 ZNF135 ZNF226 ZNF264 ZNF322 ZNF503 ZNF524 ZNF558 ZNF598 ZNF626 ZNF66 ZNF664 ZNF688 ZNF703 ZNF717 ZNF718 ZNF787 ZNF84 ZNF862 ZNHIT2 ZNRD2

Column: CTM2-15-e70541-s008.xlsx-EEC2_AMA_vs_CTR_diff_Up_Gene-GeneName
Genes (45): ACAD9 ACAT1 AKIP1 ALG13 AQR ASB8 ATL3 B4GALT4 CBX5 CCDC137 CD99L2 CDC123 CNN2 DALRD3 DMXL2 EMC10 GGNBP2 GNB5 GNLY HDHD2 HEG1 IGFBP5 KLHL42 LEO1 MT1X PANK2 PPIP5K2 PSMD13 PTK7 RAB11FIP2 RPL13A RYK SLBP SLC1A5 SLC30A7 STX10 SYVN1 TMSB4X TOMM70 TTPAL UCHL3 URM1 ZBTB4 ZBTB7C ZEB1
